Paper: PMC5386658
Gene lists read by software from the paper's tables and supplementary files (Rummagene). Names were converted to human gene symbols, whatever the organism studied; row order is not kept.

Column: oncotarget-08-18924.nxml--Gene
Caption: related to gene expression. The detail of the 8 SNPs is listed in Table **2**  Single nucleotide polymorphism in hub genesSPP1CAV1IL6VWFADCY4C3
Genes (6): ADCY4 SPP1 C3 VWF IL6 CAV1
